Source: Rummagene, which extracts columns of genes from supplementary tables. Genes are given as human symbols even where the study used another organism, and not in the table's order.

Genes (30): ATP6AP2, BCL2L12, CD44, CDH23, CFTR, COL7A1, COMT, DPAGT1, DRD2, F9, FGFR2, GHRHR, GNAS, HPRT1, IRGM, KEL, MPZ, NKX2-5, NLGN3, PAH, PDHA1, PDHA2, PKD1, POMGNT1, SMN2, SOD1, SPINK5, TCOF1, VHL, VWF
Column: v1.xml-Table_1-GENE

Paper: PMC4461553
